Paper: PMC3925691
Source: Rummagene, which extracts columns of genes from supplementary tables. Genes are given as human symbols even where the study used another organism, and not in the table's order.

Column: nucl-4-460.nxml--Gene_name
Caption: pathologies is supported by some having already been linked to other similar inherited diseases (**Table 1**)  Table 1. Confirmed NETs associated with diseaseENSG00000160131ENSG000001962185556ENSG000001095016061ENSG00000136802ENSG00000085563ENSG00000146648ENSG00000119523ENSG00000161011ENSG00000102158154ENSG00000175606ENSG00000147475ENSG00000170876157ENSG00000143815158159ENSG00000120802ENSG00000102119ENSG00000174106ENSG0000013101818ENSG00000054654
Genes (17): ABCB1, ALG2, EGFR, EMD, ERLIN2, LBR, LEMD3, LRRC8A, MAGT1, RYR1, SQSTM1, SYNE1, SYNE2, TMEM43, TMEM70, VMA21, WFS1

Column: nucl-4-460.nxml--ENSG_number
Genes (18): ABCB1, ALG2, EGFR, EMD, ERLIN2, LBR, LEMD3, LRRC8A, MAGT1, RYR1, SQSTM1, SYNE1, SYNE2, TMEM43, TMEM70, TMPO, VMA21, WFS1
